Paper: PMC10761927
Source: Rummagene, which extracts columns of genes from supplementary tables. Genes are given as human symbols even where the study used another organism, and not in the table's order.

Column: FEB4-14-37-s002.xlsx-Pscan-Unnamed_1
Caption: sequences for SMAD3/4 and WT1 were enriched in the proximal and middle MD, respectively (**File S1**)  File S1. RNA‐seq data in the proximal and middle MD at E14.5  Click here for additional data file
Genes (29): ASCL1, CEBPA, CEBPB, CEBPD, CEBPE, CEBPG, CENPB, E2F2, E2F4, E2F8, HLF, INSM1, KLF17, MAFG, MTF1, MYF5, MYOG, NFIC, NFIL3, NFIX, RELB, REST, SMAD3, SMAD5, TBP, TFAP4, ZBTB26, ZNF140, ZNF263

Column: FEB4-14-37-s002.xlsx-Pscan-Unnamed_5
Genes (44): ASCL1, CTCFL, EBF1, EBF3, EGR1, GATA4, INSM1, KLF17, KLF4, KLF9, MAZ, MEIS2, MSC, MTF1, MYF5, MYOD1, MYOG, MZF1, NFIC, NFKB1, NFKB2, NHLH1, NR3C1, NR3C2, PLAG1, PLAGL2, RELA, RELB, REST, RREB1, RUNX1, SMAD3, SMAD5, SPI1, TFAP2C, TFAP4, VEZF1, ZKSCAN5, ZNF140, ZNF148, ZNF16, ZNF263, ZNF740, ZSCAN4

Column: FEB4-14-37-s002.xlsx-Pscan-Unnamed_9
Genes (76): ALX3, ARGFX, ASCL1, CENPB, DLX5, DLX6, E2F1, E2F4, E2F6, E2F8, EBF1, EGR1, EGR2, EGR3, EGR4, EN1, ESX1, ETV4, GATA4, GBX2, HES1, HES2, HESX1, HEY1, HINFP, HOXB7, INSM1, ISL2, ISX, KLF15, KLF16, KLF17, KLF3, KLF4, LBX2, LHX5, LMX1A, MAFA, MAZ, MIXL1, MYOG, MZF1, NFKB1, NFKB2, NHLH1, NHLH2, PAX4, PLAG1, PLAGL2, PRDM1, PRRX1, PRRX2, RAX, RAX2, REST, SP2, TCFL5, TFAP2A, TFAP2B, TFAP2C, TFAP2E, TFDP1, THAP1, TLX2, UNCX, VEZF1, VSX1, VSX2, ZBTB14, ZIC3, ZIC4, ZIC5, ZNF148, ZNF263, ZNF740, ZNF75D

Column: FEB4-14-37-s002.xlsx-Pscan-Unnamed_13
Genes (73): ASCL1, CENPB, CTCFL, E2F1, E2F2, E2F4, E2F6, EBF1, EGR1, EGR2, EGR3, EGR4, FERD3L, GCM1, GCM2, GLIS2, HES1, HES2, HEY1, HEY2, HIF1A, HINFP, INSM1, ISL2, KLF15, KLF16, KLF17, KLF2, KLF4, KLF5, KLF9, MAZ, MYC, MYCN, MYOG, MZF1, NFIB, NHLH1, NHLH2, NRF1, PAX4, PLAG1, PLAGL2, PRDM1, REST, RREB1, SOHLH2, SP2, SP9, TBX18, TCF3, TCF4, TCFL5, TFAP2A, TFAP2B, TFAP2C, TFAP2E, TFDP1, THAP1, TLX2, VEZF1, ZBTB14, ZBTB33, ZBTB6, ZBTB7B, ZBTB7C, ZIC3, ZIC4, ZIC5, ZNF148, ZNF263, ZNF460, ZNF740
